Paper: PMC5650505
Gene lists read by software from the paper's tables and supplementary files (Rummagene). Names were converted to human gene symbols, whatever the organism studied; row order is not kept.

Column: v1.xml-Table_2-FOCM_gene
Genes (19): ALDH1L1, ALDH1L2, ATIC, DHFR, DHFR2, FTCD, GART, MTHFD1, MTHFD1L, MTHFD2, MTHFD2L, MTHFR, MTHFS, MTR, MTRR, SARDH, SHMT1, SHMT2, TYMS

Column: v1.xml-Table_3-Gene
Genes (13): AHCY, AHCYL1, AHCYL2, AMD1, BHMT, BHMT2, CHDH, DNMT1, GNMT, MAT1A, MAT2A, MTR, MTRR

Column: v1.xml-Table_6-gene
Genes (7): CAT, CBS, CTH, GCLC, GSR, GSTK1, GSTM3
